Paper: PMC4928598
Gene lists read by software from the paper's tables and supplementary files (Rummagene). Names were converted to human gene symbols, whatever the organism studied; row order is not kept.

Column: medscimonit-22-2215.nxml--Genes
Caption: Full list of differentially expressed mRNA in nasopharyngeal carcinomaLMNB2HDGFRP3FJX1RBBP8LHX2TNFAIP6ECT2C12orf48CHAF1BVRK2NFE2L3TFRCNPLFAM64AGALNT11TNFSF4GPSM2MAD2L1GAD1CDC6PFDN4ATF5MRPL42ZWILCHFOXM1RANOLA1OIP5PSRC1FAPMINPP1SEC61A2CCNFC12orf5ARNT2RIF1RCN2DTX4RAD54BCLASP1KIF14GNPDA1EXO1PMAIP1KCTD3GRB10GINS3PTGS2PUS7XPOTPLA2G3PALB2PRMT3SAC3D1VCANFGF1ESM1C12orf11P4HA1PBKRNASEH2ADOCK4CNIH4NUAK1AHCYTBCEUBE2SCOL5A1NOX4GAPDHEIF4E2DTLSTK3PSMD14DSG2CENPFPTTG3PFANCLPPIFPSMA4HDAC2MCM4CKS1BUCK2EIF2S2TIPINFSCN1HSPE1MMP12TMEM194AKIF18AINSM1RAI14UNGPIK3CBTRIP6MTX2CEP152STARPLAUHOMER3ME3RIC8BZFP64NUP155TOMM40PGAP1ITGAVKIF4ASRD5A1ZNF124RAD51AP1PTTG1BRCA2GGCTANXA4ADATMEM14APAK1IP1TMEM33HSPD1GORASP1USP18MARK1SLC39A6ZNF562CDC25CRPEPOLQSNRPFSSX2IPSTAP2CDC45POMGNT1BIDSTC2BRIP1TM7SF3DUSP10PSMG1CCL4MED21NOVSUMO1CPOXCOL7A1CATSTILCCT2DNM1LSLC25A13IMPACTCACYBPRGS4PHF14ILF2ENO1PAIP1TNFSF15EPHB4ATP6V1B2OAS3GSTO1TPI1IL15RAHOXA7SETD2C1QBIFRD1NT5MPITPNBCENPNGPR137BTK1TMEFF1SULF1ERCC6LDENRC5orf13ATP2C1STAT1TTKSS18L1GABPB1BIRC5WNT2HRSP12SNRPGPFDN2POLR3DGJB1POGLUT1TNIP3PSMB3YWHAQNCBP2PLD3TWSG1SKP2YWHAHCASP6IRF6CKAP4SLC5A6GPIC1orf112MYCNIT2LGR4HOXC6FPR3GLT25D1RACGAP1MIFCXCL3CTPSFGD6FNDC3BLHFPL2CDC25ACD70TOMM70ACOPS2CCND2MARCOWDR41TAF5AP3M2TMEM39ATMEM185BPLK4COL10A1C11orf41KITLGPLOD1UBFD1NFKBIACORO1CMORC4HOXA10MRPL13GINS1ZFP112EXT1KIF13ATMEM97PIK3CDIFIT3ETV7NCAPD3ANGPT2SNRPD1NDUFA9TMPOCD14CDK5DKC1ASB9TRMT61BC1QBPWRNTMEM106CSYNE1ICAM1FAM60ASRSF9PRR5LMLF1IPGNL2PSMB2ASPNYRDCKPNA2TYROBPEXOSC5TNFRSF9GAS8TBCAFAM162AMAPKAPK5POSTNSSTR2SUPV3L1RSAD2RFC2H2AFZUBE2V2MFHAS1SYNCRIPC17orf75WDR47FASTKD3NAA50ITGB1CAND1PTPN12MAT2ADERAKIAA0146EPCAMC12orf29PYCARDMDKBMP3RAB17PLAURFASTKD2AIMP2WDR12ABCE1SERPINH1DEPDC1CYC1ITGB6PSMA7ZNF74SLMO2SCO2DMXL2BST2XPO1ENOPH1SCG5PAICSWASF1BCL2A1LGALS1RXRBRRM1PXDNPTRH2JMJD4MBD5RNF19BPRC1PRDM4NPM3UBE2ZKIF23RRN3ZNF532PIGAWBP5PIGNIL13RA2GTF3C3ARMC1NOL10COL4A5GADD45AFOXK2CCT3IDH1ADIPOR2PSMC4FCGR1BROBO1CST1MESTCLSTN2UPF3BURB2TPT1FAHB4GALT2PPIANME1AQP9UQCRHUBE2CMRPS35ADAM9DKK3RBL2DDX60ZBTB39MCTP2LOC100499177SCMH1CUEDC2ZNF140TAP1E2F6PA2G4BMP2DIABLOPSMD1CKAP5PRLRERO1LBSPIN1PRNPPIWIL1TLN2SRP9SOCS5CCR1CEP76SCARB2MRPL12ISYNA1RPL32PKD2KAT2BTRIB1KDSRIFI44LUGCGPOLR3GTHBS2IGSF6STRAPEIF2AK2ADAM12SNX27KREMEN2CEP192PPP6CLOC730101PSMA6TGFBIPSTPIP2CCL8RPS29PLA2G7PNO1RARBCLIP2LAMP2CCT7ABTB2ABCA3NCK1CDK8WSB2DNMT3BEVLPTPLAD1GLAADH5CDK4UMPSUCP2PTGES3LOC100127972FZD7TUBGCP4PPA1ARPC1APDSS1IFIT1INPP1KCNE1PXMP2IL15PCSK7PRPF40AMLLT11MKKSNIPSNAP1TSR2LDHACHCHD3NCAPHR3HDM1SPASTPDHXC2orf47CBX1PACS2C3AR1ANAPC10CCNJTARSATP5G3HSPA13TCF12EIF1AXCBX5YBX1CTSL1RFWD3ZNF473PDCD11TGIF2GSTK1GPR143NMD3JAG2DIAPH1GJA1KCNMB2ACOT7TMEM66REPIN1TRAP1SPDEFYTHDF3TNFAIP3SNRPEWDYHV1FNBP1LC6orf211ATP5BSEH1LEFNB2C1orf109SOX12SCAIISG15RTF1ANKRD5AURKBDARSSUMO2WDR1LRP4MYO1BMCM10BYSLMMP1CCNE2ADARMTCH2CHEK1XAF1LRP12PAFAH1B3STAMBPNRASGHRATP5J2HMGCRSENP2SLC35E3ORC1C5orf30GSTM2RSRC1DEGS1RPS6KC1RFC3ESPL1FKBP1AFBXO11EHBP1COL1A1DNALI1ALDH1L1SPAG8SCRN1FOXJ1CLUKLF2SCGB1A1SCGB2A1VPS11SYBUPDCD5GPR162STIM1SLC44A4PCYT2EPAS1ABLIM1MT3ATP2C2CRY [...]
Genes (964): ABCA3 ABCA7 ABCB1 ABCD4 ABCE1 ABHD14A ABHD6 ABLIM1 ABTB2 ACAA1 ACOT7 ACTR10 ADA ADAM12 ADAM28 ADAM9 ADAMTSL3 ADAR ADCY2 ADGB ADGRF1 ADH1C ADH5 ADIPOR2 ADIRF ADRA2A AGBL2 AGR2 AHCTF1 AHCY AIMP2 AIRIM AK1 AK2 ALDH1L1 ALDH3B1 ALDH6A1 ANAPC10 ANG ANGPT2 ANK2 ANKEF1 ANKHD1 ANXA11 ANXA4 AP3M2 APEH APOD APOM AQP5 AQP9 ARHGAP11A ARHGAP44 ARMC1 ARMCX6 ARNT2 ARPC1A ASB9 ASL ASPN ATF5 ATG4A ATP1A2 ATP2C1 ATP2C2 ATP5F1B ATP5MC3 ATP5MF ATP5MG ATP6V1B2 ATP7B AURKB B3GALT4 B3GNT3 B4GALT2 BAALC BACE2 BAIAP3 BANK1 BAP1 BASP1 BCAR3 BCAS4 BCL2A1 BEND5 BEX4 BID BIRC5 BLK BMP2 BMP3 BORCS6 BRCA2 BRIP1 BST2 BYSL C11orf16 C11orf71 C17orf75 C1QB C1QBP C1orf115 C3 C3AR1 C6 C7 CACYBP CALM1 CAMTA1 CAND1 CAND2 CAP2 CAPNS1 CASP6 CAT CBX1 CBX5 CBX6 CCDC170 CCDC28A CCDC69 CCDC81 CCL4 CCL8 CCNA1 CCND2 CCNE2 CCNF CCNJ CCR1 CCR6 CCT2 CCT3 CCT7 CD14 CD180 CD19 CD1C CD1D CD22 CD40LG CD52 CD70 CD72 CD79A CDC14A CDC25A CDC25C CDC45 CDC6 CDK4 CDK5 CDK8 CDT1 CEBPG CENPF CENPN CENPU CEP152 CEP192 CEP76 CFAP45 CGRRF1 CH25H CHAF1A CHAF1B CHCHD3 CHD7 CHEK1 CHKB CHL1 CIRBP CKAP4 CKAP5 CKS1B CLASP1 CLCF1 CLCN4 CLDN10 CLDN3 CLDN8 CLIP2 CLMN CLSTN2 CLU CLXN CNIH4 COA1 COBL COL10A1 COL1A1 COL4A5 COL5A1 COL7A1 COLGALT1 COPS2 CORO1C COX7A1 CP CPOX CR1 CREBZF CRIP1 CRIP2 CRISP2 CRLF1 CRY2 CRYL1 CRYM CST1 CTDSP1 CTNS CTPS1 CTSL CUEDC2 CXCL3 CYB561D2 CYC1 CYP2F1 DALRD3 DARS1 DAZAP2 DCPH1 DDAH2 DDX60 DEGS1 DENR DEPDC1 DEPDC5 DERA DHX38 DIABLO DIAPH1 DIO1 DKC1 DKK3 DLEC1 DMXL2 DNAH3 DNAH6 DNAI1 DNAI4 DNALI1 DND1 DNM1L DNMT3B DOCK3 DOCK4 DPAGT1 DPEP2 DRC4 DSG2 DTL DTX4 DTYMK DUSP10 DUSP22 DUSP26 E2F3 E2F6 ECT2 EEIG1 EFCAB6 EFHC1 EFNB2 EHBP1 EHD1 EIF1AX EIF1B EIF2AK2 EIF2S2 EIF3J EIF4E2 ELOC ENO1 ENOPH1 ENPP4 EPAS1 EPCAM EPHB4 EPHB6 EPHX1 ERCC1 ERCC5 ERCC6L ERG28 ERO1B ESM1 ESPL1 ETV7 EVL EXO1 EXOSC5 EXT1 FAH FAM107A FAM162A FAM174B FAM184A FAM50B FANCL FAP FASTKD2 FASTKD3 FAXDC2 FBXL2 FBXO11 FBXO22 FCMR FCRL2 FGD2 FGD6 FGF1 FIRRM FJX1 FKBP1A FLII FMO2 FNBP1L FNDC3B FOLR1 FOXJ1 FOXK2 FOXM1 FPR3 FSCN1 FUCA1 FYCO1 FZD4 FZD7 GABPB1 GABRP GAD1 GADD45A GAK GALNT11 GALNT12 GAPDH GCNT3 GFOD1 GGCT GHR GINS1 GINS3 GJA1 GJB1 GLA GLT8D1 GNG7 GNL2 GNMT GNPDA1 GOLGA8A GORASP1 GPI GPR137B GPR143 GPR162 GPR18 GPR183 GPRIN2 GPSM2 GRB10 GSTK1 GSTM2 GSTO1 GTF2F2 GTF3C3 H2AZ1 HACD3 HCLS1 HDAC2 HDC HDGFL3 HIP1R HMGCL HMGCR HOMER3 HOXA10 HOXA7 HOXC6 HSD17B2 HSD17B8 HSPA13 HSPA9 HSPB8 HSPD1 HSPE1 ICAM1 ICAM3 IDH1 IFI44L IFIH1 IFIT1 IFIT3 IFRD1 IFT88 IGSF6 IK IL13RA2 IL15 IL15RA IL33 ILF2 IMPACT INHBB INPP1 INPP4B INSM1 INTS13 IQSEC1 IRAG2 IRF6 ISG15 ISYNA1 ITGA7 ITGAV ITGB1 ITGB6 ITIH4 ITIH5 JAG2 JCHAIN JMJD4 KAT2B KAT5 KCNE1 KCNJ12 KCNJ16 KCNMB2 KCNQ1 KCTD3 KDM7A KDSR KIAA1549L KIF13A KIF14 KIF18A KIF23 KIF4A KITLG KLF2 KLHDC2 KLHL36 KLHL7 KPNA2 KREMEN2 KRT7 LAMB2 LAMP2 LDHA LGALS1 LGR4 LHFPL2 LHX2 LIMD2 LMAN1 LMBRD1 LMNB2 LMO2 LPAR1 LRIG1 LRP12 LRP4 LRRC23 LTF LXN LY9 LYL1 LYN MACIR MAD2L1 MAGED2 MAGIX MAGOHB MAN2B2 MAPK14 MAPKAPK5 MARCO MARK1 MAST3 MAT2A MBD5 MCM10 MCM4 MCTP2 MDK ME3 MED21 MEIS2 MEST MFAP4 MFHAS1 MFNG MIF MINPP1 MKKS MLLT11 MLYCD MMP1 MMP12 MNS1 MOAP1 MORC4 MPG MRNIP MRPL12 MRPL13 MRPL19 MRPL42 MRPS35 MS4A1 MSLN MSMB MSRA MT3 MTCH2 MTX2 MYC MYO1B NAA50 NBEA NCAPD3 NCAPH NCBP2 NCK1 NCR3 NDUFA9 NEIL1 NEMP1 NFE2L3 NFKBIA NIP7 NIPSNAP1 NIPSNAP3B NIT2 NLRP1 NMD3 NME1 NME5 NOL10 NOP53 NOX4 NPL NPM3 NRAS NREP NT5M NTAQ1 NUAK1 NUCB2 NUP155 NXF2 OAS3 OCEL1 OIP5 OLA1 ORC1 P2RX5 P4HA1 P4HTM PA2G4 PACRG PACS2 PAF1 PAFAH1B3 PAICS PAIP1 PAIP2B PAK1IP1 PALB2 PARP3 PARPBP PBK PBXIP1 PCSK7 PCYT2 PDCD11 PDCD5 PDCD6IP PDHX PDLIM2 PDSS1 PDZD2 PEPD PFDN2 PFDN4 PGAP1 PGK1 PHF1 PHF14 PIGA PIGH PIGN PIGR PIK3C2B PIK3CB PIK3CD PIMREG PIP PITPNB PIWIL1 PKD2 PKIG PLA2G3 PLA2G7 PLAAT3 PLAC8 PLAU PLAUR PLD3 PLEKHB1 PLEKHS1 PLK4 PLOD1 PLPPR3 PLSCR4 PMAIP1 PNMA1 PNO1 POGLUT1 POLD4 POLQ POLR3D POLR3G POMGNT1 POSTN POU2AF1 PPA1 PPFIA4 PPIA PPIF PPIL2 PPOX PPP3CA PPP3CC PPP6C PPRC1 PRC1 PRDM4 PRELID3B PRIM2 PRKCB PRLR PRMT3 PRNP PROM1 PROS1 PRPF40A PRR15L PRR5L PSD4 PSMA2 PSMA4 PSMA6 PSMA7 PSMB2 PSMB3 PSMC4 PSMD1 PSMD14 PSMG1 PSRC1 PSTPIP2 PTGDS PTGER2 PTGES3 PTGS2 PTPN12 PTRH2 PTTG1 PUS7 PXDN PXMP2 PYCARD R3HDM1 RAB17 RACGAP1 RAD51 RAD51AP1 RAD54B RAI14 RAN RARB RARRES2 RASAL1 RASGRP2 RBBP8 RBL2 RBM38 RCN2 REPIN1 RFC2 RFC3 RFWD3 RGS4 RHOBTB2 RHOH RIC8B RIDA RIF1 RIPOR2 RLIG1 RNASE1 RNASE4 RNASEH2A RNASET2 RNF19B ROBO1 RPE RPGRIP1 RPL32 RPL36AL RPS29 RPS6KA1 RPS6KA3 RPS6KC1 RRAD RRAGA RRM1 RRN3 RSAD2 RSRC1 RTF1 RXRB S1PR4 SAC3D1 SARAF SATB1 SCAI SCARB2 SCG5 SCGB1A1 SCGB2A1 SCMH1 SCO2 SCRN1 SCUBE2 SEC61A2 SEH1L SEL1L3 SELENBP1 SENP2 SERHL2 SERPINB7 SERPINH1 SETD2 SFMBT1 SGSM2 SGSM3 SGTA SIDT1 SIDT2 SIGIRR SINHCAF SIRT3 SKP2 SLC15A2 SLC16A7 SLC1A1 SLC25A13 SLC34A1 SLC35E3 SLC39A6 SLC44A4 SLC46A3 SLC5A6 SMPD1 SMPD3 SNED1 SNRPD1 SNRPE SNRPF SNRPG SNTA1 SNW1 SNX27 SNX3 SOCS5 SOX12 SPACA9 SPAG6 SPAG8 SPAST SPATA6 SPDEF SPIDR SPIN1 SRD5A1 SRP9 SRPX SRSF5 SRSF9 SS18L1 SSTR2 SSX2IP ST6GAL1 STAG3 STAMBP STAP1 STAP2 STAR STAT1 STC2 STIL STIM1 STK3 STRAP STS SULF1 SUMO1 SUMO2 SUPV3L1 SWAP70 SYBU SYNCRIP SYNE1 TAF5 TAP1 TARS1 TBC1D22A TBCA TBCE TCEAL9 TCF12 TCL1A TCTA TDG TERF2IP TEX264 TFB2M TFEB TFF1 TFF3 TFRC TGFBI TGFBR3 TGIF2 THBS2 TIGAR TIMM13 TIMP4 TINF2 TIPIN TK1 TLE2 TLE5 TLN2 TM7SF3 TMC5 TMC6 TMEFF1 TMEM106C TMEM121 TMEM132A TMEM14A TMEM184B TMEM185B TMEM33 TMEM39A TMEM63A TMEM97 TMEM9B TMPO TNFAIP3 TNFAIP6 TNFRSF13B TNFRSF9 TNFSF15 TNFSF4 TNIP3 TNNC2 TOMM40 TOMM70 TPI1 TPT1 TRADD TRAP1 TREML2 TREX1 TRIB1 TRIM24 TRIP6 TRMT61B TSPAN1 TSPAN32 TSR2 TTC12 TTK TUBA4A TUBGCP4 TWSG1 TXNIP TYROBP UBA7 UBE2C UBE2S UBE2V2 UBE2Z UBFD1 UCK2 UCP2 UGCG UMPS UNC93B1 UNG UPF3B UQCRH URB2 USP18 USP19 VAV1 VCAN VILL VIPR1 VNN2 VPREB3 VPS11 VRK2 VTCN1 VTI1B WASF1 WDHD1 WDR1 WDR12 WDR41 WDR47 WFDC2 WNT2 WRN WSB2 WWP2 XAF1 XPA XPO1 XPOT XRCC4 YBX1 YPEL5 YRDC YTHDF3 YWHAH YWHAQ ZBBX ZBTB14 ZBTB16 ZBTB25 ZBTB39 ZCWPW1 ZFP64 ZFYVE21 ZNF106 ZNF112 ZNF124 ZNF140 ZNF395 ZNF473 ZNF528 ZNF532 ZNF562 ZNF74 ZNF821 ZNF839 ZWILCH
